Paper: PMC11027024
Gene lists read by software from the paper's tables and supplementary files (Rummagene). Names were converted to human gene symbols, whatever the organism studied; row order is not kept.

Column: v319.xml-Table_1-Genes
Genes (6): INSL6, INSL4, INSL5, RLN2, INSL3, RLN3
